Gene lists read by software from the paper's tables and supplementary files (Rummagene). Names were converted to human gene symbols, whatever the organism studied; row order is not kept.

Genes (5): GALC GBA1 LAMP1 PTPRC TMEM192
Column: NIHMS2219869-supplement-1.pdf-12-Unnamed_4

Paper: PMC13794149
